Paper: PMC3342056
Gene lists read by software from the paper's tables and supplementary files (Rummagene). Names were converted to human gene symbols, whatever the organism studied; row order is not kept.

Column: fimmu-02-00035.nxml--Surface_marker
Caption: as detailed above, then counted, and plated at a concentration of 5 × 105 cells/cm**2**  Enzyme sensitivity of surface markers used to characterize non-hematopoietic lymph node stromal cellsCD31CD40CD44CD45CD80CD140aICAM-1Gp38Thy-1PD-L1Sca-1Lyve-1VCAM-1MadCAM
Genes (8): ICAM1, CD40, PTPRC, PDPN, CD274, CD80, PECAM1, CD44
